Paper: PMC8027346
Source: Rummagene, which extracts columns of genes from supplementary tables. Genes are given as human symbols even where the study used another organism, and not in the table's order.

Column: Table_2.XLSX-Feuil1-Gène
Caption: annotation steps, and variant prioritization procedures, we identified pathogenic variants in 245 individuals (22%) (**Supplementary Table 2**)  Click here for additional data file
Genes (8): MFN2, AFG3L2, TMEM126A, WFS1, RTN4IP1, SPG7, SLC25A46, OPA1

Column: Table_1.XLSX-Feuil1-Gene
Caption: amplicon target sizes were designed to amplify 313 and 274 amplicons, covering 22 genes (**Supplementary Table 1**)  Click here for additional data file
Genes (22): TMEM126A, ACO2, MIEF2, MFN2, PMPCA, WFS1, MIEF1, YME1L1, AOX1, OPA1, AFG3L2, RTN4IP1, MFF, OPA3, MFN1, FIS1, OMA1, SPG7, DNM1L, CISD2, NEFH, SLC25A46
